Paper: PMC7294636
Source: Rummagene, which extracts columns of genes from supplementary tables. Genes are given as human symbols even where the study used another organism, and not in the table's order.

Column: 13062_2020_264_MOESM1_ESM.xls-Table_S2-Table_S2_Tissue_specificity_τ_values_and_maximum_expression_levels_of_the_top_100_brain-specific_protein-coding_genes
Caption: To identify brain-specific genes, we used the RNA-Seq dataset from GTEx (20**1**)  Additional file 1: Table S1. 15,176 genes’ RNA expression levels across 30 normal human tissues. Table S2. Tissue specificity τ values and maximum expression levels of the top 100 brain-specific protein-coding genes. Table S3.PRKCG-like genes and their annotations
Genes (99): KCNK9, CPNE6, PRKCG, PACSIN1, OPALIN, GABRA6, TMEM151B, GPM6A, GABRD, RIT2, GABRB2, ZIC4, VSTM2B, SNCB, MOBP, PRR18, SLC39A12, STMN2, PSD2, LHX2, GRM4, SLC24A2, ZP2, AMER2, CREG2, PVALB, SEPTIN3, DIRAS2, GABRA5, KCNC1, SLC1A2, GRM3, OPCML, STMN4, GABBR2, GFAP, GNG13, NCAN, GABRG1, CNTNAP4, PRR35, TMEM235, RPH3A, TNR, NEUROD2, UNC13C, CCK, MBP, VSNL1, ELAVL3, ZIC2, OLIG2, BARHL2, ATP6V1G2, HPCAL4, C2orf80, GRIN1, CPLX2, SNAP25, AVP, NEUROD6, CACNG3, SLC17A7, SRRM4, ZIC1, GABRA1, CEND1, OLIG1, CACNG7, KCNN1, MLC1, KIF5A, TTC9B, SYNDIG1L, MT3, CAMK2A, CACNG8, SLC12A5, CLEC2L, NSG2, HRH3, NTSR2, GAD2, HTR5A, CSPG5, SLCO1A2, ERMN, CAMKV, KCNJ9, HPCA, C1QL2, CNDP1, MOG, NKX6-2, BCAN, NEUROD1, GAP43, SYNPR, NR2E1

Column: 13062_2020_264_MOESM1_ESM.xls-Table_S3-Table_S3_PRKCG-like_genes_and_their_annotations
Genes (541): CCKBR, SORCS3, ELMO1, CPNE6, CADPS, TNNT1, KCNV1, LYSMD2, EIF4G3, DEF8, TBR1, TSPOAP1, BHLHE22, INPP4A, RAB6B, PCDH7, ATP6V1H, RALGPS1, CACNG3, SULT4A1, GPD1L, ENPP2, PNMA3, NRXN3, FLT1, SCRN1, MAPK8IP2, SYT9, GABBR1, ATP6V0C, RAP1GAP, PFKM, RHOBTB2, PAK3, FOXP4, OPTN, KCNJ9, SCN3B, CKB, HMOX2, MAP7, IQSEC1, NT5DC3, GDPD5, KCNB2, INF2, CEND1, SPHKAP, BRSK2, SLC6A1, STMN2, RASGRF2, HSP90AB1, NPM2, SLC1A6, KCNA2, SPTBN1, CAPN3, ADCY1, FSTL5, MAP3K9, MYO5A, PHYHIP, SPTBN4, SATB1, SLK, SHANK2, KCNC1, C1orf115, MAPRE2, PIP5K1B, NDUFV1, EPB41L1, TRPM3, KIT, CELSR3, ARHGDIG, ADRB1, RASGRP1, APC, MAP2, PITPNM2, MAGEL2, PLEKHA6, ARRDC2, ISLR2, CORO6, APLP1, PTPN4, RAPGEFL1, OVOL2, KIF6, NUAK1, ANKS1B, HTR2C, PRRT2, ABHD6, TRIM3, AIFM3, CACNB2, MAGEE1, HYAL1, GPR6, SDR16C5, INPP5F, SLC24A2, NRXN2, PNMA1, MEF2D, B4GALT6, REEP2, MGAT5B, NR3C2, SLC16A8, GLS2, PIP4K2A, DOCK9, BCAS1, KLHL35, MPRIP, NCAM2, CLCN4, DAPK2, LPIN1, PARD6A, ZNF540, ABCA3, CDS1, RIPOR1, HSF4, ATP1B1, RASGEF1C, KIF5A, RGS11, CPNE5, GNB3, AMPD2, DGKE, ATP2B3, ATP9A, SPTB, EMX1, HECTD2, PAK5, PPP1R16B, GABRA5, EIF4E3, REEP1, KCNAB2, SLC2A11, PPA1, DRD1, GRIN2A, STXBP6, PIAS1, SIK3, CDK17, KLHL36, MGAT3, MBNL2, MAP4, RPS6KA2, CLSTN1, TPD52L1, LMTK1, EFHD1, REEP5, PYGM, RIMS3, LIPE, CRHR1, HSPA12B, RCAN2, SYT5, PI4KA, SNCA, DYNC1I1, SYT4, HHIP, ACVR1C, WNT10B, TRIM2, CNTN4, FBXL16, KCNAB1, NRXN1, PEX5, SLC8A1, SRRM3, DPP6, RTN2, CACNA2D2, HLF, JMY, NEFM, ERBB3, LIMCH1, TRPV6, PALM, FNBP1, RNF220, RUSC2, RUNX1T1, CRHBP, FNDC5, PLXNA4, ENPP5, MYO16, GAD1, ADRA2A, ARFGEF3, GLT1D1, CDK5R1, FBXL2, PACSIN1, PLEKHB1, PAFAH1B2, PPM1F, PDE10A, PRX, OAT, GARNL3, GRK3, ST3GAL5, C12orf76, ABHD10, ETS2, TACC1, PIP4K2B, KCND3, RTN1, PAFAH1B1, PUM1, NDST3, KCNK10, NTSR2, ATP2B2, RAB3C, KCNA4, ATP8A2, KCNC2, AP3M2, CDH8, KIF12, ADCY2, MPHOSPH8, AKAP6, P2RX5, VTI1B, STK32C, PPP1R9A, GABBR2, SYNGR3, INSM2, CDK5R2, DDAH1, GRIA4, CDKL2, RANBP6, NALCN, SYNGR1, TMCC1, FGF9, DAB1, NEBL, SLC45A3, LARP1, OPCML, RAB11FIP2, PTPRT, ELAVL2, TCF25, KLHL3, PPFIA3, EVI5L, ABCC8, HPCAL4, SPOCK2, EPHB6, BLCAP, OR2L13, SLC60A1, PPM1E, FABP6, RHBDL1, BASP1, MAP7D2, TSPYL5, HSD11B1L, CAMK1D, RAB3B, DLGAP1, DNM3, TMEM121B, WNK2, GNAL, TEF, SLC30A4, GRM4, CNNM2, ESYT3, CCK, DNAJC5, TUB, LIG4, HR, NOS1AP, KIAA0513, GRIN2C, CHRD, PTPRM, ST18, CDC42BPB, OGDHL, ITPK1, PIGZ, JAKMIP1, NDRG4, CHD5, DUSP9, MAN2A2, AGAP2, GNB5, SPIN1, ZBTB7A, POU6F1, STEAP2, ABCG4, PAQR6, KCNA1, DYNC1H1, GPR162, ANK1, SORBS2, RGS20, PNMA8A, HS3ST2, FGFR2, CPLX2, MPP2, S1PR5, ZNF536, TOX2, FOXP2, MAP1B, ANKRD39, APBB1, SH3GL2, YPEL1, PGBD5, GFRA2, MYH11, SLC6A15, GABRB3, KCNMB4, CALY, RGS7, SYT2, PAQR5, ME3, INA, HS6ST3, KCNJ3, EFNA3, EIF4ENIF1, TIAM1, PRKCG, FLT3, ZBTB4, GJC2, DNAJC6, TF, PVALB, FAM171B, C14orf132, BEX3, PHAF1, SYT12, PTPRR, LDB3, CAMKK1, MCF2L2, RASGEF1A, RERE, CCDC92, PANX2, KCTD1, GABRB2, VPS36, ADAM11, AQP11, LGI3, ESRRG, ANKRD11, CAMK2N2, NMNAT2, DTX1, MYOM2, YPEL4, VSNL1, SHISA4, TMTC1, TESK2, LRRC56, LRP11, HIVEP2, PHACTR3, BIN1, UBE2E2, MCF2L, GRM2, THRB, GJB6, CA7, SCN1B, PRKAA2, ATXN1, NRSN1, GALNT14, SLC2A13, APBA1, EPCAM, MLLT11, HTR2A, SGPP2, SPTBN2, GABRB1, GPRASP1, MAFG, PNLDC1, ZNF667, TCEA2, CNP, GLIS1, SYT1, CDH22, HERC1, WDFY3, ABR, LYNX1, TAFA2, ST6GAL2, RASAL1, JAKMIP3, GPR62, CELSR2, KLHL1, VPS53, AK5, KCNMB2, ASPHD1, KCNK12, MYLIP, GNAQ, GABRA1, REPS2, ADARB1, ATOH7, DGKH, DDHD1, ZNF365, LRRC3B, CDC42BPA, PCNX2, PRKCZ, POU6F2, MLF2, TBC1D13, SH3GL3, NFYB, ADCY5, RNF44, KIF3C, FOXP1, CLTB, MAPK9, PPP1R1A, FBXO2, PDE1A, SETD3, FBXO27, GNG13, PTPRN2, ATP6V1C1, PKP4, KIF1A, ACSL6, NFASC, LMO3, ANK3, CCDC68, GPRIN1, MATK, BMPR2, NELL1, ULK2, STMN3, GUCY1A1, KCNB1, PYDC1, CLIP4, ELAVL4, ARF3, ANKRD2, CACNA2D1, SYCE1, SEC31B, RASL10B, OPRK1, LONRF2, CABP1, KCNC4, CNTN2, NBL1, LCOR, SLC26A8, NPY1R, MCHR2, LRRC20, SST, SRPK2, OXCT1, FAIM2, SHANK1, CTNNA2, FEZ1, CYFIP2, ACVR2A, EPB41L3, SNN, SRGAP3, KCNIP2, PWWP2B, SLC12A5, CPNE7, SEC62, WIF1, TAFA4, RAB11FIP4, MYRIP, TTLL7
